Source: Rummagene, which extracts columns of genes from supplementary tables. Genes are given as human symbols even where the study used another organism, and not in the table's order.

Genes (36): CLEC7A, LGALS3, CD33, CLEC4M, LGALS1, LGALS4, CLEC4E, ITLN1, CD209, COLEC12, COLEC11, FCN1, SFTPD, SIGLEC9, ASGR1, ITLN2, SFTPA1, LGALS8, LGALS7, MRC2, CLEC6A, SIGLEC11, CLEC4C, ASGR2, SIGLEC7, CD207, SIGLEC5, CLEC17A, CHI3L2, SIGLEC1, LGALS2, MRC1, LGALS9, CLEC10A, MBL2, CLEC4G
Column: main.nxml-Table_1-Gene

Paper: PMC11566865
